Paper: PMC12872986
Source: Rummagene, which extracts columns of genes from supplementary tables. Genes are given as human symbols even where the study used another organism, and not in the table's order.

Column: 12672_2026_4385_MOESM1_ESM.csv--UbiquitinRGs
Genes (392): UBE4A, CUL1, UBR3, URM1, DTX4, ANKRD13B, CHFR, HERC5, RNF4, UBAP1, TRAIP, TOPORS, SUMO1, ZFP91, UBE4B, TMUB1, BTRC, HERC4, CYLD, AMFR, UBE3B, PRKN, CTNNB1, HECTD2, ISG15, WWP2, MYCBP2, UBR5, PINK1, KBTBD12, USP24, PSMD4, GRN, SIAH1, USP25, RNF40, UBE2U, UBE2A, ARK2C, SMURF2, USP54, MARCHF4, UBC, MAPT, RNF144B, UBE2L3, USP4, UFD1, PELI1, ITCH, UBE2D4, USP17L21, USP17L28, STUB1, USP17L12, FZR1, ELOB, UBASH3B, USP26, UFM1, UBFD1, USP33, USP47, USP19, UBE2Z, FUS, RCHY1, CDC34, MAEA, USP7, USP17L15, USP17L30, UBE3A, UCHL5, UBTD1, DTL, RNF128, SQSTM1, FBXW7, MUL1, UBE2NL, RFFL, UBE2Q2, BAP1, HSPA8, USP11, UBE2V2, HNRNPA2B1, OTULIN, USP12, HUWE1, ANAPC11, USP51, AREL1, UBE2E3, USP16, SNCA, UFC1, BIRC6, LTN1, ERCC8, NEDD4, PSMA7, SUMO4, USP38, TRAF2, ADRM1, ZUP1, USPL1, RAD23A, FBXO7, FANCL, USP15, SHPRH, PSMC2, FBXL8, ELOC, USP20, UBE2T, UBE2J2, RNF123, WWP1, PJA1, COP1, USP9X, UBL7, UBE2H, USP36, USP17L23, UBE2E2, PELI2, TP53, USP27X, TMEM129, RNF20, G2E3, USP28, USP17L27, UBE2O, USP9Y, HERC6, TRIM25, USP8, ANKUB1, HERC2, TRAF6, USP17L3, UCHL1, UBA1, HECTD1, BAG6, FBXW11, UBLCP1, USP17L11, HERPUD1, UBE2B, UBA5, USP18, DCAF1, PRPF19, RLIM, YOD1, UCHL3, MGRN1, PSMA3, PSMA6, UBA2, CUL5, USP43, USP5, FAF2, UBA3, MARCHF6, BIRC2, UBE2S, MID1, HACE1, RAD18, USP53, SYVN1, USP17L13, RBCK1, NEDD4L, DDB1, USP17L29, USP17L1, USP50, USP48, FAU, UBA7, ATG7, OPTN, UBASH3A, ARIH1, HECTD3, TSG101, USP29, DTX1, RNF139, TINCR, HERC1, USP34, USP17L2, UHRF2, USP17L5, UBE2G2, USP2, MARCHF8, USP35, SOD1, NEDD8, RNF2, USP46, RNF111, PSMA1, TRIM6, TRAF7, RNF19A, UBR2, UBE3C, PSMD1, RNF8, DTX3, CUL4A, UBE2D2, UBR1, CBLC, UBL4A, USP14, TRIM32, PSMA5, RNF7, TRIP12, HECTD4, USP40, DTX3L, PELI3, USP17L25, UIMC1, PSMD3, UBAP2, OTUB2, USP17L24, USP44, RMND5A, HSPA4, UBE3D, UBE2W, USP39, RNF115, USP32, SUMO2, PSMD2, MARCHF5, UBE2D1, OBI1, UBE2F, MYLIP, NEURL1, SOCS3, HECW1, CUL4B, RNF14, RNF213, CUL2, HGS, NEURL4, USP31, SKP1, SIAH3, UBB, UBE2R2, UBE2Q1, USP17L4, USP17L26, UBAP1L, USP17L20, USP17L8, USP42, USP17L7, SMURF1, NPLOC4, OTUB1, RNF31, USP21, UBR7, UBE2QL1, LNX1, USP17L22, ARIH2, MIB1, PLIN4, PSMC5, UBE2L6, MIB2, RNF19B, USP17L19, PCNA, CBLB, HNRNPA1, HCK, HSPA1A, UBA52, UBE2M, RNF125, UBE2J1, NUB1, UBQLN2, RNF144A, HSPA5, KLHL35, NEURL3, RPS27A, UBR4, UBE2E1, RNF41, PJA2, USP17L17, ATXN3, RBBP6, USP17L18, DCUN1D5, UBE2D3, UBE2G1, UBL4B, UHRF1, PML, TRIM21, HERC3, NEURL2, USP17L10, USP10, USP49, IKBKG, UBE2C, MDM2, CUL3, TMUB2, UBAP2L, DTX2, BARD1, VCP, RBX1, XIAP, SUMO3, USP45, ZNF598, ZNRF1, SIAH2, UBQLN1, HECW2, BRCA1, USP1, UBE2K, SKP2, UBE2V1, USP13, TNFAIP3, UBA6, TARDBP, MARCHF2, UBL3, RNF168, CBLL1, USP22, RNF185, NHLRC1, USP30, UBL5, SEL1L, RNF146, UBQLN4, NEURL1B, CBL, UBE2I, UBE2N, MARCHF7, USP37, UBD, IQUB, UBTD2, MARCHF1, UBE2L5, VHL, RNF5, TRIM63, DET1, RNF34, USP3, UBOX5, USP6, RNF216

Column: 12672_2026_4385_MOESM2_ESM.xlsx-Sheet1-Gene_Symbol; 12672_2026_4385_MOESM3_ESM.csv--Synonyms
Genes (18): RNF128, USP18, UCHL1, HNRNPA1, CTNNB1, RPS27A, OTUB2, USP2, USP22, UBE2T, USP51, PINK1, UBE2C, UHRF1, DTL, SOD1, HECW1, HERC5

Column: 12672_2026_4385_MOESM3_ESM.csv--Transcription_factor
Genes (646): SOX6, ZBTB33, MEF2D, ZBTB21, SPIB, ZNF582, ZNF510, THAP1, ZNF556, ZNF12, ZNF296, U2AF1, HIF1A, JUN, ELK1, MAFB, CBFA2T3, BRF1, CDK7, ETV5, ZNF460, MED1, HDAC4, HOXC6, ZNF148, RUVBL2, SRSF1, ZSCAN30, ELF4, ZBTB48, CEBPZ, ZGPAT, NUTM1, SMARCA2, TCF12, MEF2B, MXD3, BRD1, SREBF2, ZHX2, GATAD2B, SP4, E2F2, MTA2, ZNF511, GATAD1, DUX4, MBD1, EGR1, PHOX2B, ZNF225, ZNF257, ZNF770, MAPK1, ZBTB42, PCBP2, KMT2B, CTCFL, ZNF750, FOXP2, KLF9, MAX, TRIM28, ZNF600, NFYC, E2F1, ZNF574, ZFP57, INTS11, IRF2, ATF2, IRF3, ZBTB8A, BAP1, REPIN1, TCF4, ZFP69B, NFAT5, ZBTB5, HNRNPK, ZBTB7A, RELA, MYH11, PITX1, EOMES, HNF4A, NCOR1, SUPT5H, NR2F6, ESR1, FIP1L1, NCAPH2, MAFF, NELFCD, CHD4, RXRG, PRDM1, ARID1A, ZNF76, NR0B2, STAT1, STAG1, ZBED4, POLR2A, TEAD1, MYC, BACC1, NFYA, USF2, MEN1, SP2, OTX2, MXI1, RUNX2, MECOM, HMGXB4, BMAL1, BCOR, FOXM1, ZNF644, CEBPD, FOXA2, ZNF273, RUNX1T1, TP53, ZNF146, NR4A1, ZFP91, SOX5, RNF2, DDX5, ZNF274, PAX5, SALL4, HEY1, ZKSCAN1, TP63, CXXC5, HDAC2, NR2E3, MEIS1, TEAD3, ZFHX2, ARID4B, ZBTB44, SPI1, GLYR1, CEBPG, DEAF1, SFPQ, HMBOX1, BCL3, ARID4A, KLF13, KLF4, THAP8, ESRRA, ELK3, ZNF678, ZNF441, CREBBP, NCBP1, BCL11A, CREM, HNRNPL, ZIC2, PITX3, OSR2, ZNF608, MGA, HOXA5, SCRT1, FOSL2, ZMIZ1, PRDM14, TBX2, CC2D1A, KLF1, SSU72, MAFG, PKNOX1, HNRNPH1, RXRA, IKZF1, GATA6, NANOG, ZBTB4, PBX2, TFAP4, RUNX3, TAL1, FOXJ3, ZNF597, RARA, OGG1, E2F4, HDAC1, BACH2, TCF3, PBX3, MYOG, GLMP, AHR, EHMT2, HOMEZ, ZBTB17, ZNF664, NFE2L2, PHF8, HNRNPLL, TRPS1, NCOA2, KLF16, ZNF34, ZNF652, HMGA1, TTF1, SOX2, ZNF75A, RAD21, TOP1, TET2, RFX1, ZNF407, THAP9, GTF2F1, DNMT3A, PGR, NOTCH1, E2F8, ZNF230, TFE3, WDR5, ZNF619, CUX1, PATZ1, NIPBL, ZNF414, SCRT2, ZNF467, ZIM3, CERS6, VDR, MED26, POU5F1, ELK4, ZBTB14, ATF6, NELFE, PSIP1, IRF1, ZNF891, ZNF674, STAG2, ZKSCAN5, HOXA3, XRCC5, BCL6, NFIB, ZNF224, NFIA, MLX, PBX1, TGIF2, ZNF449, ZNF446, SIN3A, TCF7L1, THRB, JDP2, NKX2-1, SRF, GFI1, ASCL1, NCOA1, ZNF503, TLX1, FOXO1, ZNF143, ZNF468, MCM2, ZNF44, HOXB8, MAFK, SP3, FGFR1, CLOCK, TCF7L2, ZNF138, FOXK2, THAP11, ASXL3, ZBTB10, CDX2, ZNF430, GATA4, USP7, NFKB1, ZNF865, ZNF687, LIN54, ZNF572, ERCC2, ZNF780A, OGT, SALL3, ZNF772, ZNF3, ARID1B, MNX1, NFATC3, DRAP1, FOXA3, BMI1, STAT5A, TCF21, ZNF239, ZFY, SRSF3, ZNF561, MTF2, ZNF217, YY1, MYOD1, KLF12, ZNF28, ZNF761, ZBED2, AR, E2F5, EMX1, KAT2A, MAZ, ZNF263, KLF5, ZNF92, ETV4, LMNB1, OVOL1, GTF2B, MRE11, ETV1, RBM39, CDK6, GMEB2, HOXB13, SMAD5, MYBL2, SMARCA4, HES1, IRF5, MIXL1, ERG, OLIG2, ZFP64, GRHL3, SOX4, FUS, EGR2, YAP1, VEZF1, NRL, ZNF501, YY1AP1, ZNF423, MAML1, ZNF790, YY2, ZNF485, TRIM24, ZNF180, KDM6A, KAT5, GRHL2, NR2F2, ONECUT1, SMARCB1, TBL1XR1, RBM22, POU2F2, ZNF547, GABPA, ZNF75D, SMAD4, CBFB, DZIP1, CEBPB, KDM2B, LEF1, EGLN2, GATA2, KLF3, SMAD1, GLIS3, REST, SNAI1, CHD7, GATA1, ZNF221, ZSCAN20, ZNF8, SNAI2, FOSL1, ZNF639, FLI1, BCL11B, TBX5, SHOX2, TBP, BRD9, SMC1A, ZNF24, ZBTB11, EGR3, ZNF395, SMARCC1, JUNB, ERCC3, ZBED1, SETDB1, EP300, E2F6, ZFP41, TFAP2B, KDM4A, PHIP, STAT2, ZMYM3, ZNF331, RUNX1, PPARG, GFI1B, NFE2, NKX3-1, ZNF710, BRD3, ZNF776, EZH2, SUZ12, ATF3, ARRB1, ZSCAN31, MLLT3, KMT2D, ASXL1, TRRAP, TCF7, ATF1, ZNF784, JUND, GLIS1, FOS, IFNA1, XBP1, FOXJ2, ARNT, ZNF316, RBBP4, ZNF883, ZNF777, NR5A1, SMC3, ZC3H8, ZNF318, SP1, ZNF548, BPTF, BRD7, NFIL3, CDK8, HINFP, MEIS2, INO80, ZNF276, NRF1, TEAD2, ZNF512B, FOXF1, ZNF124, KLF6, FOXP1, SMAD3, CGGBP1, ZNF121, MBD4, ATF4, ZNF251, GABPB1, ZEB1, NEUROG2, ZBTB2, MYF5, CTCF, RFX3, ZNF182, TFAP2C, MCRS1, ZNF136, NELFA, EEA1, CRX, TRIM22, ZNF607, RING1, ZNF343, L3MBTL4, ETV6, RBAK, MXD1, ZNF660, IKZF5, ZNF281, ZNF519, HLF, ELF1, LDB1, AHDC1, AFF4, CTBP2, SS18, ZNF18, HIC2, SATB1, POU2F3, MYB, ZXDC, PML, HDAC3, ZBTB6, ZNF785, CDKN1B, PHF19, TRAFD1, RBPJ, STAT3, BRD4, TFAP2A, ETS1, RCOR1, ZNF319, AFF1, MITF, PRPF4, BHLHE40, NR2C1, TEAD4, NR2C2, BCL6B, RBFOX2, ZNF280D, KMT2C, ZBTB12, ZNF740, ZFX, KLF11, HSF1, PCBP1, LMO2, TBXT, NFYB, CREB3L1, ZNF81, FOXC1, ZBTB7B, ZNF629, SUMO2, CREB1, ELF3, LIN9, HOXC9, SRY, NR3C1, GMEB1, PDX1, HAND2, GTF3C2, ZNF398, NR2F1, CHRM2, NFKB2, SREBF1, ESRRG, WT1, IRF4, EBF1, ZNF592, JMJD1C, NONO, FOXH1, NKRF, BACH1, NFIC, ARID2, CEBPA, RORB, TET3, ZNF384, KDM1A, MNT, GATA3, NCOA3, POU2AF1, ZNF737, TFDP1, ZNF284, SRSF4, BRCA1, BRD2, UBTF, CCNT2, INTS13, ZBTB1, NRIP1, KAT7, CDK9, NFATC4, ZNF33A, ZNF362, ZBTB24, RXRB, NEUROD1, ZNF324, REL, ZNF691, FOXA1, ZSCAN4, LCOR, KMT2A, MBD2, XRN2, HOXA4, NCOR2, ZNF142, SETD1A, USF1, ISL1, MYCN, ZNF775, HNF4G, ONECUT2, MEF2A, ZNF605, RFX5, E4F1, TFDP2, LBX2
